Paper: PMC6252347
Gene lists read by software from the paper's tables and supplementary files (Rummagene). Names were converted to human gene symbols, whatever the organism studied; row order is not kept.

Column: fgene-09-00551.nxml--Gene; Table_1.xlsx-Table_S6-Unnamed_5
Caption: between Slovenians and specific reference populations. By comparing Russians and Slovenians we found that rs4**1**  GWAS-SNP with FDR < 0.1 in selection scanIL6RZSCAN25PKD2L1FADS1FADS2SLC24A4HERC2LOC105371272/73SLC7A9 – CEP89BACE2
Genes (8): ZSCAN25, BACE2, HERC2, IL6R, PKD2L1, FADS1, FADS2, SLC24A4
